Source: Rummagene, which extracts columns of genes from supplementary tables. Genes are given as human symbols even where the study used another organism, and not in the table's order.

Genes (2338): A2M AADAC AADACL2 AASS ABCA6 ABCB6 ABCC1 ABCC3 ABCC5 ABCC9 ABCG1 ABHD14B ABL1 ABLIM1 ABRACL ACAA2 ACACB ACADL ACE2 ACER3 ACO2 ACOT13 ACSL5 ACTB ADAM12 ADAM17 ADAM20 ADAM28 ADD1 ADGB ADGRF1 ADGRF4 ADGRF5 ADGRV1 ADH1C ADH7 ADI1 ADIRF ADNP2 ADO ADORA2B ADPRHL1 ADPRS ADRA2A ADRB2 AEBP2 AGBL3 AGBL4 AGO3 AGR3 AHCY AHCYL2 AHI1 AHNAK2 AIP AJUBA AK7 AK8 AKAP6 AKAP7 AKAP8L AKAP9 AKIP1 AKR1B10 AKR1C1 AKR1C3 ALAS1 ALDH3A1 ALDOA ALG14 ALMS1 ALOX15 ALPL ALS2 ALS2CL AMOTL1 AMOTL2 ANAPC11 ANAPC13 ANAPC15 ANAPC4 ANAPC5 ANGPTL1 ANKFN1 ANKRA2 ANKRD10 ANKRD13D ANKRD18A ANKRD18B ANKRD26 ANKRD36 ANKRD36B ANKRD49 ANKRD50 ANP32E ANPEP ANXA1 ANXA2R ANXA3 AP1M2 AP1S2 AP3B1 AP4B1 AP5M1 APBB2 APOBEC3F APOBEC3G APOL1 APOL2 APOL3 APOO APP APPL1 APRT AQP1 AQP3 AQP5 AR ARAP2 AREG ARF6 ARFGEF3 ARG2 ARGLU1 ARHGAP19 ARHGAP23 ARHGAP27 ARHGAP42 ARHGAP44 ARHGAP5 ARHGEF5 ARID4B ARID5B ARL1 ARL15 ARL2 ARL3 ARL4D ARL6 ARLN ARMC2 ARMC8 ARMCX1 ARMCX5-GPRASP2 ARMH1 ARPC4 ARPC4-TTLL3 ARPC5 ARPC5L ARRB1 ARRB2 ARRDC3 ARRDC4 ARV1 ARX ASB14 ASB16 ASCC3 ASRGL1 ASS1 ASTN2 ATAD2 ATF2 ATOH8 ATOX1 ATP10B ATP12A ATP1B3 ATP2A2 ATP5F1B ATP5IF1 ATP5MC2 ATP5MC3 ATP5ME ATP5MJ ATP6V0A4 ATP6V1C2 ATP6V1D ATP6V1F ATP7B ATP9A ATPSCKMT ATXN1 ATXN1L AURKA AURKAIP1 AVPI1 B2M B3GALT6 B3GNT3 B3GNT7 B4GALT1 B4GALT5 BACC1 BAG1 BAG3 BAG4 BANF1 BANK1 BATF BBOX1 BBS9 BBX BCAM BCCIP BCL10 BCL11B BCL2 BCL2L13 BCL3 BCO2 BDH2 BECN1 BEX2 BEX3 BHLHE40 BHLHE41 BICC1 BIRC3 BLMH BLNK BLOC1S2 BLOC1S6 BMP2K BMP7 BMPR1B BOD1L1 BOLA3 BPIFA1 BPIFA2 BPNT1 BRAP BRF1 BRI3 BST2 BTBD9 BTG1 BTG2 BTG4 BTN3A1 BTN3A3 BTNL9 C11orf16 C11orf24 C14orf132 C16orf89 C19orf33 C19orf53 C1GALT1C1 C1QTNF3 C1QTNF5 C1RL C1S C1orf210 C1orf87 C21orf58 C21orf91 C6 C6orf118 C6orf47 C7orf57 C8orf34 C8orf76 C9orf40 C9orf72 CA13 CAAP1 CAB39 CACNA1D CACNB4 CALHM6 CALM1 CAMK1D CAMK2D CAMKMT CAP2 CAPN3 CAPN8 CAPRIN2 CAPS2 CARD16 CARD6 CARMIL1 CARNMT1 CASD1 CASP1 CASP4 CAV2 CAVIN1 CBLB CBX4 CCDC148 CCDC171 CCDC180 CCDC191 CCDC30 CCDC39 CCDC40 CCDC74A CCDC8 CCDC80 CCDC90B CCL5 CCN1 CCN2 CCNA2 CCNB1IP1 CCNC CCND2 CCND3 CCNT1 CCP110 CCT6B CD200R1 CD24 CD38 CD40 CD44 CD47 CD69 CD74 CD81 CD82 CD9 CDAN1 CDC123 CDC20B CDC26 CDC42BPB CDC42EP3 CDC42EP4 CDCP1 CDH2 CDH3 CDHR3 CDIN1 CDK4 CDK6 CDKL1 CDKL2 CDKN1A CELSR1 CEMIP2 CENPF CENPW CEP104 CEP126 CEP128 CEP15 CEP164 CEP20 CEP250 CEP72 CEP78 CEP89 CEP95 CES2 CFAP100 CFAP157 CFAP251 CFAP43 CFAP44 CFAP46 CFAP47 CFAP54 CFAP57 CFAP61 CFAP65 CFAP68 CFAP69 CFAP70 CFAP74 CFAP91 CFAP92 CFAP96 CFH CFL2 CFLAR CH25H CHCHD10 CHD3 CHL1 CHMP1B CHMP3 CHMP4C CHP1 CHSY1 CIAO2A CIB1 CIMIP5 CIMIP6 CKLF CKMT1A CLASP2 CLCA1 CLCA2 CLCA4 CLCF1 CLDN1 CLDN18 CLDN22 CLDN23 CLDN7 CLDN8 CLDND1 CLEC2B CLHC1 CLIC6 CLIP4 CLK4 CLN6 CLN8 CLPP CLSTN1 CLTB CLU CLXN CMAS CMC1 CMC2 CMIP CNEP1R1 CNGA4 CNN2 CNPY2 CNST CNTD1 CNTN3 COA1 COA6 COL10A1 COL1A1 COL21A1 COL4A6 COL7A1 COL9A3 COMMD4 COMMD6 COPS9 COPZ2 COQ10B COQ7 CORO1C CORO2A CORO2B COX14 COX5B COX6C COX7A1 COX7B COX7C COX8A CPA3 CPEB4 CPLANE1 CPNE8 CPPED1 CREBZF CRISP3 CROCC CROT CRTAP CRY1 CRYM CSF3 CSMD1 CSRP2 CST6 CSTA CSTF2 CTCF CTDSP1 CTDSPL CTIF CTNNB1 CTSB CTTNBP2NL CUL2 CWH43 CX3CL1 CXCL1 CXCL11 CXCL16 CXCL2 CXCL3 CXCL6 CXCL9 CYB561A3 CYB5A CYB5B CYBRD1 CYC1 CYFIP2 CYP26A1 CYP2B6 CYP2C18 CYP2C9 CYP2S1 CYP4F2 CYP4V2 CYP4X1 CYSLTR1 DAAM1 DAB2IP DAPK1 DAPL1 DBI DCAF4 DCAF6 DCAF8 DCAKD DCDC1 DCDC2 DCP1A DCTPP1 DCUN1D1 DCXR DDA1 DDIT3 DDIT4 DDX17 DDX41 DDX49 DDX60 DEF6 DENND10 DENND2C DENND6B DERA DESI1 DGKA DGKD DGKE DHRS13 DHRS7 DHX15 DHX32 DIABLO DICER1 DKK3 DLEC1 DLG3 DLX4 DMAC1 DMAC2L DMD DMP1 DMPK DMRTA2 DNAAF1 DNAAF3 DNAH1 DNAH10 DNAH11 DNAH12 DNAH3 DNAH5 DNAH6 DNAH7 DNAI1 DNAI4 DNAJA4 DNAJB13 DNAJB7 DNAJC30 DNAJC6 DNASE1L1 DOC2A DOCK4 DOCK5 DPH1 DPP3 DPY19L2 DPYD DRC11 DRC3 DRC7 DRC9 DRD2 DSE DSG3 DSPP DST DTNA DTWD1 DTX3L DUS4L DUSP1 DUSP11 DUSP12 DUSP2 DUSP28 DUSP5 DUSP6 DYNC2H1 DYNC2I1 DYNC2LI1 DYNLT2 DYNLT5 DZANK1 DZIP1 DZIP3 E2F8 ECE1 ECH1 ECHS1 ECI2 EDNRA EEF1A1 EEF1D EEF2 EFCAB13 EFCAB6 EFCC1 EFHC1 EFHC2 EFNA5 EFNB3 EFS EGFR EGR1 EGR2 EGR3 EHBP1 EID2 EIF1 EIF3G EIF3K EIF4G2 EIF4G3 EIPR1 ELF3 ELF5 ELL2 ELMOD2 ELOB ELOC ELP5 EMB EMC7 EML6 EMP1 ENC1 ENO1 ENO2 ENY2 EOLA1 EOLA2 EP400 EPAS1 EPB41L3 EPCIP EPDR1 EPHA2 EPHB2 EPHB4 EPPK1 EPS15L1 ERCC1 ERGIC3 ERICH3 ETFA ETFB ETFBKMT ETHE1 ETNK1 ETS1 ETS2 ETV3 EWSR1 EXOSC10 EXOSC2 EZH2 F2RL1 F3 FAF1 FAM107B FAM117B FAM120A FAM135A FAM13A FAM13C FAM149A FAM162A FAM171A1 FAM174B FAM184A FAM227B FAM228B FAM241B FAM32A FAM3B FAM3D FAM43A FAM47E FAM50B FAM76A FAR2 FARP1 FAS FAT1 FAT2 FAXC FBH1 FBL FBLN5 FBXL13 FBXL17 FBXL2 FBXL20 FBXL7 FBXO44 FCGBP FECH FEM1A FEM1C FERMT1 FGF14 FGFR3 FGL2 FHAD1 FHL1 FHL2 FHOD3 FIS1 FKBP5 FLACC1 FLCN FLOT2 FMN2 FMO3 FMO5 FNBP1 FOLH1 FOLR1 FOS FOSB FOSL2 FOXA2 FOXD1 FOXE1 FOXP1 FOXQ1 FRAT1 FRAT2 FRMD3 FRMD4A FSD1L FSIP1 FST FSTL1 FTSJ1 FUCA1 FUCA2 FUNDC1 FUT1 FUT2 FUT3 FUT4 FUT5 FXR1 FYB2 FYRD1 FZD3 FZD8 GABARAPL1 GABRE GABRP GADD45A GALK2 GALNT4 GALNT6 GAPDH GAS7 GATA2 GATA6 GBP6 GCH1 GCLC GCNT2 GCNT3 GCSAM GDA GDF15 GDPD5 GEM GET1 GFM1 GGT6 GIPC2 GIT2 GJA1 GJB2 GJB3 GJB5 GK5 GKAP1 GLCCI1 GLIS3 GLRX GLRX2 GLRX5 GLTP GLUL GM2A GMDS GMNC GNA15 GNAI1 GNAL GNAZ GNG12 GOLM2 GOT1 GPALPP1 GPBP1L1 GPC1 GPC3 GPI GPM6B GPN2 GPR135 GPR137B GPR155 GPR180 GPR22 GPR87 GPRASP1 GPRC5A GPRC5B GPS2 GPT2 GPX1 GPX2 GPX4 GRB10 GRHPR GRK6 GRM3 GRN GRPEL1 GSDMB GSE1 GSKIP GSPT2 GSS GSTA4 GSTO1 GTF2A2 GTF2B GTPBP8 GUK1 GULP1 GYG1 GZMB H1-3 H1-4 H2AC14 H2AC18 H2AC4 H2AC6 H2BC12L H2BC9 H3-3A H3C1 H3C6 H4C1 H4C11 HAPSTR1 HARS1 HAS3 HAUS4 HCCS HCLS1 HDAC4 HDAC9 HDDC2 HDGFL3 HECTD1 HECTD3 HECTD4 HEG1 HELQ HEMK2 HERC6 HES1 HEY1 HFE HHATL HHLA2 HIGD2A HIKESHI HLA-A HLA-B HLA-C HLA-DMA HLA-DMB HLA-DOA HLA-DPA1 HLA-DPB1 HLA-DRA HLA-E HLA-F HLA-G HLF HMGCS1 HMGN4 HMOX2 HNMT HNRNPC HNRNPD HNRNPLL HNRNPU HOOK3 HOXA1 HOXB3 HOXC4 HPGD HRAS HRK HS3ST3B1 HS6ST1 HSD17B2 HSPA12A HSPA2 HSPA4L HSPB1 HTATIP2 HYDIN HYPK IBSP ICA1L ID2 IDO1 IER2 IER3 IER3IP1 IER5 IER5L IFI16 IFI27 IFI27L2 IFI35 IFI44L IFI6 IFIH1 IFIT2 IFIT3 IFIT5 IFITM1 IFITM3 IFNGR1 IFNK IFT122 IFT27 IFT57 IGFBP3 IGFBP4 IGIP IGSF10 IGSF3 IK IKZF2 IL18 IL1RAP IL20RB IL2RB IL32 IL33 IL33R IL40 IL4R IL5RA IL6ST IL7 ILDR1 IMMP1L IMPDH2 INO80B INO80E INPP1 INTS1 INTS13 INTS7 INTU IP6K3 IQCH IQCK IRAG2 IRAK3 IRF1 IRF6 IRF9 IRS1 IRX2 ISG15 ISG20 ISG20L2 ISL1 ITFG2 ITGA6 ITGB4 ITGB8 ITGBL1 ITIH2 ITM2A ITPKC ITPRIPL2 IVNS1ABP JAG1 JAGN1 JHY JOSD1 JPH1 JPT1 JUN JUNB JUP KALRN KANSL1L KANSL2 KAT6B KAT8 KCNB1 KCNE1 KCNIP4 KCNJ1 KCNJ15 KCNK1 KCNMB2 KCNN3 KCTD10 KCTD12 KDM1B KEAP1 KGD4 KIAA0319 KIAA0930 KIAA1549 KIAA1958 KIF11 KIF13A KIF19 KIT KLF12 KLF2 KLF4 KLF9 KLHDC7B KLHDC8A KLHDC8B KLHDC9 KLHL41 KLHL42 KLK10 KLK13 KLRC1 KLRC4-KLRK1 KNDC1 KPNA5 KPNA6 KRI1 KRIT1 KRT15 KRT18 KRT19 KRT5 KRT6B KRT7 KRT8 L3HYPDH L3MBTL4 LACC1 LAGE3 LAMA3 LAMA5 LAMC2 LAMTOR3 LAMTOR5 LANCL2 LAP3 LARP1B LARP4 LARP6 LATS2 LAYN LBH LDB2 LDHA LDLRAD3 LDLRAP1 LDOC1 LEAP2 LEKR1 LENG1 LENG8 LFNG LGALS9 LGALSL LGR6 LHX4 LHX6 LIMA1 LIMCH1 LIMS3 LIPA LIX1L LLPH LMLN LMNB1 LMO2 LMO3 LMO4 LNX1 LONRF2 LPAR6 LRBA LRCH3 LRG1 LRGUK LRP12 LRP2 LRRC17 LRRC27 LRRC4 LRRC46 LRRC71 LRRC8E LRRIQ1 LRTOMT LSM12 LSM4 LSM6 LSM7 LTBP1 LTF LUC7L LUC7L3 LYN LYPD6B LYST MACC1 MACF1 MACIR MAFB MAFF MAGI1 MAGI2 MAGIX MAGOH MAK MAN1A1 MAN1C1 MANSC1 MAP1A MAP3K13 MAP3K19 MAP3K3 MAP3K8 MAPK10 MAPK13 MARCKS MARS2 MASP2 MAST4 MAT2A MATCAP1 MB MBNL1 MBNL2 MCC MCCC2 MCFD2 MCHR1 MCL1 MCTP1 MDH2 MDK MDN1 MED12L MED21 MED30 MED7 MED8 MEGF6 MEIS1 MEIS2 MEPE MERTK METTL15 MFAP3L MFN2 MFSD1 MGAT3 MGLL MGP MICAL3 MICB MICOS10 MICOS10-NBL1 MIDEAS MIMS1 MIMS2 MIPOL1 MIS12 MIS18A MISFA MISP MKKS MKX MLKL MLLT10 MLPH MMD MMP1 MMP10 MOK MOSMO MPDZ MPV17L MPZL2 MR1 MROH9 MRPL10 MRPL14 MRPL15 MRPL22 MRPL27 MRPL32 MRPL33 MRPL4 MRPL44 MRPL49 MRPL50 MRPL51 MRPS11 MRPS12 MRPS14 MRPS18B MRPS21 MRPS23 MRPS25 MRPS33 MRPS5 MRTFB MS4A2 MS4A8 MSANTD4 MSH6 MSL1 MSLN MSMB MSN MSRB2 MSRB3 MT1F MT1G MT1H MT1HL1 MT1X MT2A MTG1 MTMR14 MTURN MUC13 MUCL1 MUSTN1 MX1 MX2 MYB MYC MYCBPAP MYEF2 MYH10 MYH15 MYL12A MYL9 MYLIP MYNN MYO10 MYO15B MYO1B MYO5A MYO5B MYO9A MYOF MZT1 N4BP2L1 N4BP2L2 NAA35 NAALAD2 NAB1 NABP1 NACA NAP1L4 NAP1L5 NAT10 NAV3 NBL1 NBPF1 NCALD NCAPD2 NCK1 NCOA6 NCOR2 NCS1 NDNF NDRG2 NDRG3 NDUFA11 NDUFA13 NDUFA2 NDUFA6 NDUFA8 NDUFAF2 NDUFAF4 NDUFB11 NDUFB4 NDUFB6 NDUFC1 NDUFV1 NDUFV2 NECAP1 NECTIN1 NEDD4L NEDD9 NEGR1 NEK11 NEURL1B NFE2L1 NFRKB NFYC NHLRC2 NHP2 NIBAN1 NICOL1 NIPAL2 NIPSNAP1 NKX3-1 NLGN2 NLRC5 NME1 NME1-NME2 NME9 NMRAL1 NMT2 NOCT NOL6 NOP10 NOP16 NOTCH1 NPHP1 NPIPB3 NPNT NPR2 NR2F1 NR2F2 NR4A1 NR4A2 NR4A3 NRARP NRG4 NRXN3 NSA2 NSD2 NSG1 NSMCE2 NSUN7 NT5C2 NT5C3A NTS NUAK1 NUB1 NUBP1 NUDT16 NUDT16L1 NUDT17 NUDT6 NUDT7 NUP62CL NUPR1 NXF2 NXT2 OAF OAS1 OAS3 OAT OCLN ODAD1 ODAD2 ODC1 ODF2 OFD1 OGA OGFOD1 OGFRL1 OGT OLFML2A OPTN ORAI3 ORMDL1 ORMDL3 OSBPL1A OSBPL3 OSMR OST4 OVOL2 OXR1 P2RY1 P4HA2 PABPC1L PACRGL PAFAH1B2 PAK1IP1 PAK6 PALMD PAM16 PAPOLA PAPSS1 PAQR8 PARM1 PARP3 PARP9 PARVA PASK PATL2 PAX1 PAX9 PBDC1 PBOV1 PBRM1 PBX2 PBX4 PCDH17 PCDHA1 PCDHAC1 PCK2 PCNA PCNT PCP4L1 PCTP PDAP1 PDCD6 PDE4D PDE6D PDLIM4 PDP1 PDPN PDSS1 PDXDC1 PDZD4 PDZK1IP1 PEDS1 PEG10 PERP PFDN2 PFKP PFN1 PGAM1 PGAP3 PGD PGGT1B PGM2 PHACTR2 PHAX PHB1 PHEX PHF1 PHF11 PHIP PHPT1 PI3 PI4K2A PIGF PIGH PIGY PIK3R1 PIK3R3 PIP5K1B PIR PITPNC1 PKD2 PKM PKP2 PLA1A PLAAT2 PLAAT3 PLAAT4 PLCE1 PLCH1 PLEK2 PLEKHA3 PLEKHF2 PLEKHG1 PLEKHG4B PLEKHH1 PLIN3 PLK2 PLPP3 PLPP5 PLS3 PLXDC1 PLXDC2 PLXNC1 PMAIP1 PMEPA1 PML PMVK PNISR PNKD PNMA8A PNN PNO1 PNP PNPO PNPT1 POF1B POFUT2 POLE2 POLI POLR1D POLR2B POLR2K POLR2L POLR3K PON2 POR POU2AF1 POU2AF3 POU2F1 PPA1 PPARGC1A PPARGC1B PPIL1 PPIL6 PPM1E PPM1L PPP2R3C PPP2R5E PPP4R4 PPP6C PPTC7 PQBP1 PRB1 PRCP PRDM1 PRDM16 PRDM4 PRDM8 PRDX2 PRICKLE1 PRICKLE2 PRICKLE4 PRKAG1 PRKCA PRKCE PRKCSH PRKD1 PRKX PRMT1 PRNP PROM2 PRP4K PRPF4 PRPSAP2 PRR29 PRSS12 PRSS23 PRSS54 PRXL2A PSMA5 PSMA7 PSMB10 PSMB2 PSMB3 PSMB4 PSMB6 PSMB7 PSMB8 PSMB9 PSMC3 PSMD14 PSMD6 PSME1 PSME2 PSMG1 PSMG4 PTAFR PTDSS1 PTGES PTGFRN PTGR3 PTK2B PTK6 PTP4A1 PTP4A2 PTPDC1 PTPN21 PTPRG PTPRH PTPRM PTPRS PTPRT PTPRZ1 PTTG1 PUS1 PYCARD PZP QSOX2 RAB15 RAB18 RAB1B RAB20 RAB25 RAB29 RAB31 RAB34 RAB3B RAB3D RAB3IP RAB5IF RAB8A RAB8B RABIF RACGAP1 RACK1 RAD1 RAD17 RAD23B RAD51B RAD51C RADX RAI2 RAP2B RAPGEF2 RAPGEFL1 RARRES1 RASA1 RASAL2 RASD1 RASGEF1B RASSF3 RASSF9 RB1CC1 RBBP8 RBM12 RBM14 RBM20 RBM33 RBM41 RBM43 RBM5 RBM6 RBM7 RBMS2 RBP1 RC3H1 RC3H2 RCBTB2 RCC2 RDH10 REC8 REEP1 REV3L RFC3 RFC4 RFX3 RFX5 RFX7 RGCC RGN RGS1 RGS2 RGS22 RGS5 RHBDD2 RHBDL2 RHOB RHOBTB1 RHOC RHOXF2 RIBC1 RIGI RIMKLB RIMS1 RIN1 RIOK2 RIPK1 RMND5B RNASE1 RNASEL RNASET2 RNF113A RNF128 RNF135 RNF144B RNF152 RNF181 RNF183 RNF217 RNF39 RNFT2 RNH1 RNLS RNPC3 ROMO1 ROPN1L RP1 RPF1 RPGRIP1L RPL10 RPL10A RPL12 RPL13 RPL13A RPL14 RPL18 RPL18A RPL22L1 RPL23 RPL26L1 RPL27A RPL28 RPL29 RPL35 RPL35A RPL36 RPL36A RPL7A RPL8 RPLP0 RPLP1 RPP14 RPRD1A RPRML RPS12 RPS14 RPS15 RPS18 RPS19 RPS19BP1 RPS2 RPS23 RPS24 RPS28 RPS29 RPS5 RPS6KA2 RPS9 RRAD RRAS2 RRM2 RRS1 RSL1D1 RSRP1 RUFY2 RUFY3 RUNX1T1 RWDD2B RYK S100A11 S100A14 S100A16 S100A2 S100A6 S100A9 S100P S1PR5 SACK1B SACK1C SAMD9 SAMD9L SANBR SAP18 SAR1B SASH1 SAT1 SATB1 SCAF4 SCAI SCARA3 SCGB3A2 SCIN SCLT1 SCN4B SCN7A SCRN1 SCRN3 SCUBE3 SDC1 SDE2 SDHB SDHD SEC14L4 SEC61G SECTM1 SELENBP1 SELENOK SELENON SEMA3E SEMA5A SERINC3 SERPINA10 SERPINB13 SERPINB3 SERPINB4 SERPINB5 SERPINB6 SERPINB7 SERPINB8 SERPING1 SERPINI2 SERTAD1 SERTAD2 SESN1 SETD4 SETD9 SETDB2 SF3B5 SFN SFT2D1 SFT2D3 SFTPB SGCE SGK1 SGPP2 SH3BGRL3 SH3BP5 SH3PXD2B SH3RF2 SHB SHC1 SHISA2 SHISA5 SHISA6 SHOC1 SHROOM3 SIAH3 SIGLEC6 SIK1 SIN3A SIRAL1 SIX2 SKA2 SKAP1 SKAP2 SLAMF7 SLC11A2 SLC13A2 SLC13A3 SLC15A2 SLC16A3 SLC16A7 SLC1A1 SLC1A5 SLC20A1 SLC22A15 SLC22A4 SLC22A5 SLC24A5 SLC25A12 SLC25A19 SLC25A25 SLC25A26 SLC25A27 SLC25A29 SLC25A33 SLC25A36 SLC25A5 SLC25A6 SLC26A2 SLC28A3 SLC2A12 SLC2A13 SLC35A4 SLC35B4 SLC35C1 SLC35D1 SLC35E2B SLC38A2 SLC4A11 SLC4A8 SLC51A SLC5A3 SLC60A1 SLC60A2 SLC66A2 SLC66A3 SLC6A14 SLC6A15 SLC6A16 SLC6A20 SLC6A6 SLC6A8 SLC7A6 SLC9C2 SLCO1B3 SLIRP SLIT2 SMAD4 SMAD5 SMAGP SMAP1 SMARCC2 SMCO4 SMDT1 SMIM14 SMIM20 SMIM26 SMS SNAI2 SNAPC3 SNAPC4 SNAPIN SNCA SNF8 SNRNP25 SNRNP48 SNRPD1 SNU13 SNX12 SNX25 SNX29 SNX31 SNX6 SNX9 SOCS3 SORBS2 SOS1 SOX15 SOX7 SOX9 SP110 SPAG16 SPAG17 SPARCL1 SPATA1 SPATA18 SPATA6L SPATS2L SPDYE1 SPEF2 SPHKAP SPIDR SPINK5 SPRY1 SPRY2 SPSB3 SPTBN1 SPTSSA SQLE SQOR SRC SRCIN1 SREK1 SRGAP1 SRGAP2B SRPK1 SRPX2 SRRM2 SRSF1 SRSF3 SRSF4 ST3GAL6 ST8SIA1 STAG3 STAP2 STARD5 STAT1 STAT2 STAU2 STEAP1 STK17B STK33 STK36 STK38L STK39 STMN3 STOML2 STON2 STRADB STRBP STX12 STX19 STXBP6 SULF1 SULF2 SULT1E1 SUMO3 SUN1 SUPT4H1 SVOPL SWI5 SYBU SYCP2 SYDE2 SYNE1 SYNE2 SYNE3 SYNGAP1 SYNM SYNPO SYTL3 SYTL4 TACO1 TACSTD2 TAF13 TAF1C TAF8 TAF9 TAF9B TAP1 TAPT1 TARDBP TARP TAS2R14 TASOR TBC1D22A TBC1D22B TBX3 TCEAL3 TCEAL8 TCF3 TCIM TCP10L TCP11L2 TCTN1 TDRD6 TDRP TEKT3 TENT2 TENT5A TET3 TEX9 TF TFAM TFAP2C TFB2M TFCP2L1 TFE3 TFF3 TFG TFPT TGFB2 TGIF1 THAP4 THRAP3 THSD4 THYN1 TIFA TIMM10 TIMM13 TIMM9 TIMP1 TIMP4 TK2 TLCD4 TLE5 TLR3 TM4SF1 TMBIM1 TMC5 TMED1 TMEM135 TMEM141 TMEM178A TMEM178B TMEM179B TMEM18 TMEM183A TMEM205 TMEM208 TMEM213 TMEM232 TMEM256 TMEM37 TMEM45A TMEM45B TMEM50B TMEM54 TMEM64 TMEM67 TMEM68 TMEM92 TMEM9B TMPRSS11D TMPRSS4 TMSB10 TMUB2 TNC TNFAIP1 TNFAIP8 TNFRSF10A TNFSF10 TNIP2 TNNC1 TNS3 TNS4 TOGARAM1 TOGARAM2 TOLLIP TOMM20 TOMM22 TOR1A TOR1AIP2 TP53 TP53I3 TP63 TPCN1 TPD52L1 TPI1 TPM1 TPSAB1 TPSB2 TRA2B TRAFD1 TRAM2 TRAPPC1 TRAPPC3 TRAPPC5 TRAPPC6B TRIB1 TRIB2 TRIM29 TRIM35 TRIM36 TRIM38 TRIM45 TRIM52 TRIM68 TRIM69 TRIM7 TRIOBP TRIP10 TRIP6 TRMT44 TSC22D3 TSEN2 TSGA10 TSHZ2 TSKU TSN TSPYL2 TSPYL5 TSR2 TST TTC14 TTC17 TTC23L TTC27 TTC7B TTC8 TTI1 TTLL10 TTLL11 TTLL12 TTLL5 TTLL6 TTLL7 TTLL9 TUB TUBA4A TUBB TUBB2A TUBB4A TUFT1 TULP3 TUSC2 TUT7 TWF1 TWIST1 TXLNG TXN TXN2 TXNDC17 TXNL4A TXNRD1 UBE2A UBE2L3 UBE2L6 UBE2Q2 UBE3C UBE3D UBE4B UBN2 UBQLN1 UBTD2 UBTF UBXN1 UBXN10 UGT1A1 UGT1A6 UGT1A8 UGT2A1 UGT8 ULK2 ULK4 UNC5C UNG UPF1 UPF3A UPK1B UPRT UQCC1 UQCC2 UQCC5 UQCR10 UQCR11 UQCRFS1 UQCRH UQCRQ USF3 USH1C USP10 USP18 USP25 USP34 USP8 UST UTP11 UTRN UXS1 VANGL1 VANGL2 VAPA VAV3 VCAN VEGFA VILL VMO1 VMP1 VPS13A VPS13C VPS26C VPS37A VSIG10 VSNL1 VTCN1 VWA3A VWA3B WAPL WDFY3 WDR1 WDR17 WDR19 WDR27 WDR3 WDR35 WDR36 WDR45 WDR77 WDR90 WDR91 WDR93 WDSUB1 WIF1 WIPF3 WNK4 WNT2B WNT6 WRN WRNIP1 WWC1 XRN2 YEATS4 YES1 YIF1B YIPF5 YLPM1 YME1L1 YPEL1 YWHAB ZBBX ZBED8 ZBTB10 ZBTB20 ZBTB25 ZBTB26 ZC2HC1C ZC3H7B ZCCHC7 ZDHHC11 ZDHHC13 ZDHHC16 ZDHHC23 ZFAND5 ZFP14 ZFP36 ZFP36L1 ZFP36L2 ZFP90 ZFYVE16 ZG16B ZMAT2 ZMYM4 ZMYM6 ZNF117 ZNF132 ZNF177 ZNF184 ZNF185 ZNF19 ZNF207 ZNF211 ZNF214 ZNF227 ZNF23 ZNF24 ZNF280D ZNF334 ZNF337 ZNF33A ZNF362 ZNF385A ZNF391 ZNF440 ZNF473 ZNF511 ZNF514 ZNF529 ZNF57 ZNF585A ZNF606 ZNF641 ZNF677 ZNF678 ZNF704 ZNF709 ZNF786 ZNF827 ZNF83 ZNFX1 ZPR1 ZSCAN18 ZSCAN31 ZWINT ZYG11B ZYX
Column: pone.0168680.s006.xlsx-Table_E3b-Unnamed_1
Caption: sites. In severe asthma, 1,281 genes were differentially expressed between the airways (Fig 1A, **S1 Table**)  Differential gene expression between peripheral and central airways within health and within severe asthma.A positive fold change indicates higher expression of the gene in peripheral airways compared to central airways and a negative fold change reflects lower expression in peripheral airways compared to central airways. Significant values are presented in bold font.(XLSX)  Click here for additional data file

Genes (59): ACKR3 ADAM28 AKR1C1 CAPN13 CCL5 CEACAM5 CLCA1 CPSF1 DLG4 DOCK10 DPYSL3 EPB41L3 FERMT1 FGFBP1 FKBP5 FTO GPRC5B HEG1 HEY1 HLA-DOA IRAG2 IRS2 KCNA1 KCTD12 KRT23 KRT6A KRT8 LMO4 LYN MUC12 NOTCH2 PEG10 POSTN PRR4 PTGFR PTPRH RASSF3 S100A10 S100A2 SCEL SCGB1A1 SERPINB11 SERPINB2 SERPINB7 SESTD1 SFN SHISA2 SLAMF7 SLC13A2 SLC6A8 SLCO1B3 SMAD3 TARP TFF3 TM4SF1 TRIM7 TSC22D3 VEGFA WNT5A
Column: pone.0168680.s008.xlsx-Table_E6a-Unnamed_1
Caption: central airways only and 8 genes consistently differentially expressed across both airways (Fig 2A, **S3 Table**)  Differential gene expression between severe asthma and health within central airways and within peripheral airways.A positive fold change indicates higher expression of the gene in severe asthma compared to health and a negative fold change reflects lower expression in severe asthma. Significant values are presented in bold font.(XLSX)  Click here for additional data file

Paper: PMC5207492
